Gene lists read by software from the paper's tables and supplementary files (Rummagene). Names were converted to human gene symbols, whatever the organism studied; row order is not kept.

Genes (11): AKR1B1, AKR1C2, BCAP31, CDH19, GPX4, HTR2B, MGST1, NFS1, PLIN2, SCD, SLC2A3
Column: ijo-68-01-05817.nxml-Table_II-Name_of_markers

Paper: PMC12668830
